Gene lists read by software from the paper's tables and supplementary files (Rummagene). Names were converted to human gene symbols, whatever the organism studied; row order is not kept.

Genes (9): CSF1, APOA1, FGFBP1, PLA2G7, PLTP, APOF, FGF21, LDLR, IGFBP1
Column: 41467_2025_59964_MOESM1_ESM.pdf-1-Unnamed_1

Genes (7): APOM, LDLR, FGFBP1, ADIPOQ, PLTP, APOA1, PLA2G7
Column: 41467_2025_59964_MOESM1_ESM.pdf-2-Unnamed_1

Genes (8): PLA2G7, FGFBP1, LDLR, IGFBP6, APOC1, LCAT, PLTP, PRAP1
Column: 41467_2025_59964_MOESM1_ESM.pdf-3-Unnamed_1

Genes (11): IGFBP2, LDLR, PLXNB2, PLA2G7, LPL, APOA1, FGL1, ADIPOQ, TNFSF14, GCG, APOM
Column: 41467_2025_59964_MOESM1_ESM.pdf-4-Unnamed_1

Genes (7): APOC1, FGFBP1, PLA2G7, GCG, LDLR, APOA1, PLTP
Column: 41467_2025_59964_MOESM1_ESM.pdf-5-Unnamed_1

Genes (6): LDLR, APOC1, MFGE8, TNFSF14, APOM, ADIPOQ
Column: 41467_2025_59964_MOESM1_ESM.pdf-6-Unnamed_1

Paper: PMC12106725
